Paper: PMC11950208
Gene lists read by software from the paper's tables and supplementary files (Rummagene). Names were converted to human gene symbols, whatever the organism studied; row order is not kept.

Column: 41408_2025_1255_MOESM1_ESM.docx-0-Marker
Genes (25): SELL THBD CD27 CD36 CD19 CCR6 CXCR3 CR2 CCR4 PTPRC B3GAT1 CD33 CD5 NCAM1 CCR2 CD28 CD38 CD8A CCR10 CD4 CXCR5 CD14 CD24 CD34 IL7R

Column: 41408_2025_1255_MOESM1_ESM.docx-0-Marker_1
Genes (22): CCR2 CXCR3 CD38 CD8A CD27 CD28 CD36 CD34 CD5 CD14 CXCR5 NCAM1 IL7R PTPRC CCR6 THBD CD4 B3GAT1 CCR10 CCR4 CD33 SELL
